Paper: PMC5199000
Gene lists read by software from the paper's tables and supplementary files (Rummagene). Names were converted to human gene symbols, whatever the organism studied; row order is not kept.

Column: mmc1.docx-0-Name
Caption: Supplementary Table 1
Genes (6): ALDOB, GYS2, HPD, MYC, PCK2, PROM1
